Source: Rummagene, which extracts columns of genes from supplementary tables. Genes are given as human symbols even where the study used another organism, and not in the table's order.

Genes (6): CD69 CD8A IL15 KLRK1 FABP4 ITGAE
Column: EXD-35-e70212-s001.docx-0-CD4

Paper: PMC12816445
